Source: Rummagene, which extracts columns of genes from supplementary tables. Genes are given as human symbols even where the study used another organism, and not in the table's order.

Genes (504): AADAC, AADAT, ABCA4, ABHD14A, ABI3BP, ACE2, ACOT1, ACOT2, ACOT4, ACOT8, ACP3, ACSS3, ADAM11, ADAM12, ADCY1, ADCYAP1R1, AFM, AFMID, AGMO, AGT, AGTR1, AGTRAP, AHRR, AHSP, AKAIN1, AKAP17A, AKAP19, AKNAD1, AKR1A1, AKR1B10, AKR1C3, AKR7A3, ALAS2, ALB, ALDH1B1, ALOX15, AMACR, AMBP, AMDHD2, ANGPT1, ANGPTL7, ANKRD37, ANO2, ANPEP, ANXA9, AOAH, AOC3, APLN, APOB, APOC3, APOH, AQP2, AQP3, AQP5, AQP7, AQP8, ARFGEF3, ARMH1, ASAH2, ASB15, ASGR1, ASGR2, ASTL, ATP1A4, ATP8A2, AVPR2, AZGP1, AZIN2, B3GALT2, BASP1, BCHE, BCL2L15, BFSP2, BKGD, BPIFB6, BSCL2, BTG1, C16orf89, C1QTNF6, C21orf58, C3orf80, C5orf34, C8B, C8orf88, CA7, CABP7, CACNA1H, CADPS2, CALB1, CALML4, CAMK2B, CAP2, CAPN6, CASQ1, CCDC122, CCL24, CCN2, CCN6, CDH4, CDH7, CDKN3, CEACAM20, CELA1, CES1, CES2, CHID1, CHRNA2, CILP, CKAP2L, CLEC11A, CLEC18A, CLEC3B, CLMP, CNPY1, CNTNAP4, COA8, COL11A1, COL1A1, COL26A1, COL6A3, COL9A1, COX16, CPNE4, CPVL, CPXM1, CRABP1, CRACD, CRACDL, CRYGA, CRYGS, CRYZ, CSMD1, CTNS, CTSA, CTSB, CWC22, CXCL12, CYBA, CYCS, CYP2C18, CYP2C9, CYP2J2, CYP4A11, CYP8B1, DAB1, DCLK2, DCST1, DEFB105A, DEFB136, DEUP1, DHRS2, DHRS7, DLEC1, DLGAP3, DNAH11, DNAH9, DNAJC22, DNAJC5B, DNAJC6, DOC2A, DOCK3, DPEP1, DPP6, DPP7, DRC9, DUSP15, ECRG4, EGFLAM, EHD1, EML6, ENO1, ENPEP, ENTPD5, ENTPD8, EPB41L3, EPHA4, EPO, ESPN, ESR1, ETV1, ETV5, EVI5L, F2, FADS1, FAM163A, FAM221A, FAT3, FBLN2, FBXL16, FLRT3, FMO3, FNIP2, FOXN4, FRAS1, FTL, FXYD4, GABRB3, GALNT3, GARNL3, GAS2, GATM, GC, GDPD2, GGH, GLYATL1, GNA14, GNG13, GNG4, GNG7, GOSR2, GP9, GPC3, GPR52, GPSM2, GSTA1, GSTA2, GSTA3, GSTP1, H4C2, HAO1, HAO2, HBA1, HBB, HDHD3, HHAT, HHATL, HLF, HOMER2, HOXD4, HRC, HRG, HSD11B2, HSPB3, HSPBAP1, HTATIP2, HTR1F, HTRA1, IDH1, IGDCC3, IGF1, IGFALS, IGFBP5, IGSF10, IGSF11, INHBC, INSRR, IQCH, IQGAP2, ISLR, ITGA11, ITGBL1, ITIH1, KCNC4, KCNE1, KCNJ12, KCNJ13, KCTD17, KIAA1549L, KIAA1755, KIF27, KIFC1, KLHL8, KLK1, KPNA2, KY, KYNU, L1CAM, LACTB2, LAMA1, LAMC3, LAMTOR5, LDHD, LGALS9B, LOXL2, LRRC31, LY6H, MAP2K6, MARK1, MATN2, MBL2, MDK, ME1, MEF2B, MEGF11, MELK, MEP1B, METRN, METTL23, MFAP2, MFF, MIOX, MLC1, MOCS2, MOSPD1, MPPED2, MRAP, MRGPRX1, MROH2A, MROH9, MTHFR, MXRA7, MYH7, MYL11, MYLK3, MYO5A, MYOM3, MYPN, NABP1, NAT8, NCBP2, NDUFV3, NID1, NIPAL1, NIT1, NKAIN1, NOCT, NPAS2, NPL, NREP, NUDT6, OR51E2, OSBP2, P2RY1, PANK1, PANX2, PAPPA, PARP16, PDE8B, PDZD2, PECR, PGC, PGM3, PHF19, PIEZO2, PIGZ, PIPOX, PIR, PJVK, PKD2L2, PLCB1, PMEPA1, POLR3G, PPARD, PPM1J, PREP, PRIM2, PRIMA1, PRKAA1, PRKAA2, PRKAR2B, PRLR, PROC, PROZ, PRPH, PSPH, PTCRA, PTGER1, PTN, PTPRN, PTPRQ, PZP, QPRT, RAB3IL1, RASA2, RASL12, RDH16, RDH5, REEP6, RESP18, RFX8, RGL1, RGN, RGS6, RHOC, RIMBP2, RIMS4, RMDN1, RNF183, ROPN1L, ROR1, RPL8, RPP25, RXRG, S1PR3, SCGB1C1, SCNN1B, SCNN1G, SDR9C7, SDSL, SEC16B, SEMA5A, SEMA5B, SESN1, SEZ6L2, SFMBT2, SFRP2, SGK1, SH2D7, SHISA3, SLC10A1, SLC13A1, SLC16A1, SLC16A4, SLC17A5, SLC1A1, SLC22A1, SLC22A2, SLC22A23, SLC22A25, SLC22A5, SLC23A1, SLC25A35, SLC30A2, SLC35F1, SLC39A8, SLC49A4, SLC4A1, SLC4A5, SLC4A8, SLC51A, SLC5A10, SLC5A9, SLC60A2, SLC6A17, SLC6A4, SLC7A13, SLC7A2, SLC8A1, SLCO1A2, SMPD3, SMPX, SNCA, SNTA1, SNX7, SOD1, SPATA22, SPMIP4, SPNS3, STK32A, STOM, SULT1A3, SULT1B1, SULT1C2, SULT1E1, SYCE1, SYN3, SYTL3, TAC3, TBC1D19, TBXA2R, TCP11X2, TFRC, TGM2, THBS4, THSD7B, TIMM8A, TLCD3B, TM4SF20, TMC3, TMEM132B, TMEM132D, TMEM144, TMEM170B, TMEM205, TMEM232, TMEM266, TMEM37, TMEM41A, TMEM45B, TMEM52B, TMEM79, TMEM86A, TMPRSS11F, TNFRSF11B, TNFRSF9, TPK1, TRIL, TRIM59, TRIM63, TRPA1, TSPO2, TSTD1, TTC21B, TTR, UBAP1L, UGT2A1, UNC79, UNC93A, USP25, VSTM2A, VWA8, VXN, WBP11, WDR89, WFDC1, WNK1, XKR9, ZDHHC2, ZG16B, ZMAT4, ZMYND12, ZNF235, ZNF354A, ZPBP
Column: 41598_2022_18825_MOESM4_ESM.xlsx-14dy_Li_Ctl_decreaseAnnotation-Gene_Symbol
Caption: 1c,d. Samples that did not cluster with the respective group were eliminated (Supplementary Fig. **S1**)  Supplementary Information 4

Paper: PMC9418221
